Paper: PMC10022072
Source: Rummagene, which extracts columns of genes from supplementary tables. Genes are given as human symbols even where the study used another organism, and not in the table's order.

Column: 40364_2023_Article_461.nxml--Gene
Genes (12): COMMD7, SMAD2, PIK3C2B, HR, ECE1, TAF8, CEP70, DNMT3B, LNX2, ZNF444, SEMA4D, NEGR1
